Paper: PMC11732975
Gene lists read by software from the paper's tables and supplementary files (Rummagene). Names were converted to human gene symbols, whatever the organism studied; row order is not kept.

Column: 41598_2024_Article_81147.nxml-Table_6-ID
Genes (9): ATP5PF, F10, F11, F2, F3, F5, F7, F8, F9
